Paper: PMC6829970
Gene lists read by software from the paper's tables and supplementary files (Rummagene). Names were converted to human gene symbols, whatever the organism studied; row order is not kept.

Column: 13036_2019_212_MOESM1_ESM.docx-0-Protein_Gene
Caption: Monolayers formed on both culture platforms were collected on day **1**  Additional file 1: Table S1. Peptide markers of all DME proteins evaluated in the monolayers and crypts/villi via QTAP SRM can be found in the supporting information
Genes (31): CES1, CES2, CYP1A2, CYP2A6, CYP2B6, CYP2C19, CYP2C8, CYP2C9, CYP2D6, CYP2E1, CYP2J2, CYP3A4, CYP3A5, CYP4F2, UGT1A1, UGT1A10, UGT1A3, UGT1A4, UGT1A5, UGT1A6, UGT1A7, UGT1A8, UGT1A9, UGT2A3, UGT2B10, UGT2B11, UGT2B15, UGT2B17, UGT2B28, UGT2B4, UGT2B7
